Source: Rummagene, which extracts columns of genes from supplementary tables. Genes are given as human symbols even where the study used another organism, and not in the table's order.

Genes (5): AR, CDK19, CDK8, GAPDH, MED12
Column: bqae114.nxml-Table_1-Protein_target

Paper: PMC11398899
